Paper: PMC7442883
Source: Rummagene, which extracts columns of genes from supplementary tables. Genes are given as human symbols even where the study used another organism, and not in the table's order.

Column: tvst-9-9-3_s001.xlsx-Supp_Dataset_S1-Random_Forest_-_feature_importance
Caption: therapies used, showing numbers and percentages of participants using each therapy, is provided in **Supplementary Table S1**  Supplement 1
Genes (578): A1BG, A2M, ABCA13, ACTB, ACTN1, ACTN3, ACTN4, ACTR1B, ACTR2, ACTR3, ADCY7, ADH1C, ADH5, ADH7, ADIRF, ADSS2, AEBP1, AGR2, AHCY, AHNAK, AHSG, AKAP9, AKR1A1, AKR1C1, ALB, ALDH1A1, ALDH1A3, ALDH1L1, ALDH3A1, ALDH9A1, ALDOA, ALMS1, AMBP, ANK1, ANK3, ANKRD11, ANXA1, ANXA11, ANXA2, ANXA3, ANXA4, ANXA5, ANXA7, ANXA8, APEH, APOA1, APOA2, APOA4, APOB, APOBEC3A, APOC3, APOH, APRT, ARG1, ARHGAP21, ARHGDIA, ARHGDIB, ARPC1B, ARPC2, ARPC4, ASPH, ASS1, ATIC, ATP1A1, ATP5F1A, ATP5F1B, ATP6V1B2, ATP6V1E1, ATP6V1G1, AZGP1, B2M, BLNK, BRCA2, BRPF3, BRWD1, BSN, C3, C4B, C8A, C9, CABIN1, CACNA1E, CADPS, CALM1, CALML3, CALML5, CALR, CAMP, CAND1, CAP1, CAPG, CAPN1, CAPN2, CAPNS1, CAPS, CAPZA1, CAPZB, CASP14, CASP3, CAST, CBR1, CBX4, CCDC198, CCDC6, CCDC7, CCT2, CCT3, CCT4, CCT5, CCT6A, CCT8, CD14, CD59, CD93, CDC42, CDC42BPG, CDH23, CENPF, CEP350, CEP83, CFAP53, CFB, CFH, CFL1, CHD2, CHD3, CISD3, CLIC1, CLTC, CLU, CMPK1, CNDP2, CNGB1, CNNM1, COA8, COL23A1, COL2A1, COL6A3, COL6A5, COMT, CORO1A, COX5A, CP, CPSF1, CRIP1, CRNN, CROCC, CRYAB, CST1, CST4, CSTB, CTSG, CTTN, CWC22, CXCL17, DAB2IP, DBI, DBNL, DCD, DCTN2, DEFA3, DMBT1, DMD, DNAH17, DNAH3, DNAH6, DPP3, DRC7, DSG3, DSP, DSTN, DYNC1H1, EEF1D, EEF1G, EEF2, EFHD2, EIF2AK4, EIF3A, EIF3C, EIF4A1, EIF4B, EIF4H, EIF5A2, EIF6, ELANE, ELOA2, EML2, EML3, ENO1, EPHB1, EPS8L1, ERAL1, ERP29, ESD, EVPL, EZR, F2, FABP5, FBP1, FGA, FGB, FGG, FLG, FLG2, FLNB, FREM1, FSIP2, FTH1, G6PD, GANAB, GAPDH, GC, GCC2, GCN1, GDI2, GFPT1, GFUS, GLOD4, GLRX, GLUL, GNB2, GOLM1, GPI, GPR179, GPX1, GRHPR, GSN, GSR, GSTA1, GSTP1, GTF3C1, H1-0, H1-2, H1-4, H1-5, H2AC11, H2BC18, H3C1, H4C1, HBB, HECW2, HERC1, HERC2, HINT1, HMGB2, HMGN2, HNRNPA2B1, HNRNPK, HNRNPU, HP, HPX, HRG, HRNR, HSP90AA1, HSP90AB1, HSP90B1, HSPA1B, HSPA5, HSPA8, HSPA9, HSPB1, HSPD1, HSPG2, HYDIN, IDH1, IL18, IL1RN, IQCN, IQGAP1, ITIH1, ITIH2, ITIH4, ITPR2, IVL, JCHAIN, JMJD1C, JUP, KAT6A, KDM5B, KIF4A, KMT2A, KNG1, KPNB1, KRT1, KRT10, KRT12, KRT13, KRT14, KRT16, KRT17, KRT18, KRT19, KRT2, KRT24, KRT3, KRT4, KRT5, KRT6A, KRT7, KRT78, KRT8, KRT85, KRT9, LACRT, LAMA4, LAMB3, LAP3, LASP1, LCN1, LCN2, LCP1, LDHA, LDHB, LGALS3, LMNA, LPO, LRP1, LRP1B, LRRC47, LRTM3, LTF, LXN, LYPD2, LYPD3, LYZ, MACF1, MACROH2A1, MAGEB3, MAP7D2, MAPK3, MAT2B, MBD5, MDH1, MDH2, MIF, MKI67, MMP9, MNS1, MPO, MPP4, MSLN, MSMB, MSN, MT1X, MTAP, MTCL1, MTSS1, MTUS1, MUC5AC, MVP, MYCBP2, MYH11, MYH14, MYH9, MYL6, MYLK, MYO16, MYO18A, MYO6, MYO7A, MYSM1, NAMPT, NAPRT, NAV1, NBAS, NBEAL1, NCCRP1, NDRG1, NDRG2, NEB, NEK1, NHERF1, NIBAN2, NIPBL, NME2, NOM1, NPEPPS, NQO1, NSA2, NSF, NSFL1C, NUCB2, NUDT5, OAS3, OBSCN, OPRPN, OTUB1, P4HB, PAICS, PARK7, PCBP1, PCLO, PCNT, PDCD6IP, PDIA3, PDIA6, PDLIM1, PDXK, PEBP1, PFKL, PFN1, PGAM1, PGD, PGK1, PGLS, PHGDH, PHPT1, PIGR, PIP, PKM, PKP1, PLA2G2A, PLEC, PLG, PLIN3, PLS3, PODN, POLD1, PPIA, PPL, PPP1CB, PPP1R7, PPP2R5C, PRDX1, PRDX2, PRDX5, PRDX6, PRKCSH, PRKDC, PRR4, PSAP, PSMA2, PSMA3, PSMA4, PSMA5, PSMA6, PSMA7, PSMB6, PSME1, PSME2, PTMA, PTPRM, PTPRN2, PYGB, PYGL, RAB10, RAB11A, RARRES1, RASIP1, RBM10, RBM15, RBP4, RHOA, RNASE4, RNF213, RNH1, RNPEP, RPL12, RPL13, RPL6, RPL8, RPS19, RPS6, RPS9, RRBP1, RSF1, RYR2, S100A11, S100A12, S100A4, S100A6, S100A8, S100A9, SAA1, SAPCD2, SCEL, SCGB1D1, SCGB2A1, SCIN, SCRN1, SELENBP1, SERPINA1, SERPINB1, SERPINB5, SERPINC1, SETD2, SFN, SFRP1, SGO2, SH3BGRL3, SHE, SHMT1, SLPI, SNCG, SOD1, SORD, SPECC1L, SPEF2, SPEN, SPINK5, SPRR1B, SPTAN1, SPTBN2, SPTY2D1, ST13, STIP1, STOX1, SWAP70, SYNE1, SYNE2, TACC2, TACSTD2, TAF1, TAGLN2, TALDO1, TBC1D1, TBCA, TCP1, TDRD15, TENM1, TF, TFF1, TGM2, THBS1, TIAM1, TKT, TLN1, TMEM214, TMSB10, TMSB4X, TNRC18, TNXB, TPI1, TPM4, TPR, TRIM29, TRIM36, TRPM6, TSN, TSTD1, TTC28, TTC3, TTN, TUBA1B, TUBA4A, TUBB4B, TWF1, TXN, TXNDC17, TXNRD1, TYMP, UACA, UBA1, UGP2, UNC80, USP5, USP53, VCL, VCP, VIM, VPS13A, VPS13B, VTN, WARS1, WDR1, XDH, YWHAB, YWHAE, YWHAG, YWHAQ, YWHAZ, ZDBF2, ZFHX4, ZNF185, ZNF462, ZNF469, ZNF638, ZNF831

Column: tvst-9-9-3.nxml--Gene_ID
Caption: Calculated ORs for each of the panel of 13 selected proteins are shown in **Table 5**  Tear Proteins Selected With Multiple Logistic Regression (glmnet) as Discriminating Features of oGVHD, Shown With Corresponding Odds RatiosPGAM1KRT9KRT1FABP5PFN1IGKCDCDS100A4LYZPIGRGAPDHALBGSN
Genes (12): ALB, DCD, FABP5, GAPDH, GSN, KRT1, KRT9, LYZ, PFN1, PGAM1, PIGR, S100A4
